Gene lists read by software from the paper's tables and supplementary files (Rummagene). Names were converted to human gene symbols, whatever the organism studied; row order is not kept.

Genes (12): BMP10, BMP15, BMP2, BMP4, BMP6, BMP7, GDF11, GDF2, GDF5, GDF6, GDF7, GDF9
Column: srep18849.nxml--Unnamed_0
Caption: each ligand differed in some cases between BMPRIA-Fc and BMPRIB-Fc according to SPR data (**Table 1**)  Binding affinity (KD, [M]) of each BMP ligands to BMPRIA-Fc and BMPRIB-FcBMP2BMP4BMP6BMP7GDF5GDF6GDF7BMP10BMP9BMP15GDF9GDF11Activin-A

Paper: PMC4702141
